Source: Rummagene, which extracts columns of genes from supplementary tables. Genes are given as human symbols even where the study used another organism, and not in the table's order.

Genes (21): AGPS, ALPL, BGLAP, CMKLR2, COL11A1, COL3A1, COL9A2, CTSK, DDR2, GON4L, HSPG2, IHH, ITGA10, MATN1, NPPC, P3H1, RNF11, SHOX, SLC2A2, SLC35A3, SLC35D1
Column: 12863_2018_678_MOESM3_ESM.docx-0-Bovine_gene
Caption: In total, 154,417,677 (bulldog calf), 195,556,794 (dam) and 159,**3**  Candidate gene list analysis. Genes potentially involved in chondrodysplasia, dwarfism, growth retardation, proportionate dwarfism and inherited congenital skeletal malformations in mammals were identified using NCBI Gene database and gene lists from previous studies [9, 11, 15]. The respective bovine chromosome, position, genes, gene ID and name are shown. Genes identified in filtering analysis in the present case of a dwarf Miniature Zebu are printed in bold. (DOCX 29 kb)

Genes (25): BMPR1B, COL1A2, COL27A1, COL2A1, COMP, EVC, EVC2, FGF23, FGFR3, HAPLN1, HOXC8, MGP, NEK1, NFIX, PEX1, PEX19, PEX26, PEX5, PRKG2, PTHLH, SLC13A1, SLC26A2, SLC4A2, SOX5, SUOX
Column: 12863_2018_678_MOESM3_ESM.docx-1-Bovine_gene

Genes (26): APOB, BPNT2, COL10A1, COL5A1, COL9A1, EIF2AK3, ESRRG, FAR1, FBN1, GDF5, GJA1, INPPL1, ITGB1, LRP4, MATN3, MMP13, MMP9, PEX13, PEX16, PEX2, PEX3, PEX7, PHYH, PTH, SLC39A4, SOX6
Column: 12863_2018_678_MOESM3_ESM.docx-2-Bovine_gene

Genes (24): ACAN, ANKH, CANT1, COL11A2, COL1A1, CRTAP, DYM, FANCI, FLNB, GH1, IGF1R, KDM2B, MOCS1, MRC2, PEX10, PEX12, PEX14, PEX6, PLD4, PTH1R, RAB33B, SUMF1, TRPV4, TUBD1
Column: 12863_2018_678_MOESM3_ESM.docx-3-Bovine_gene

Genes (14): ARSH, ARSL, BGN, BMPR1A, CHST3, EBP, FGF4, FGFR1, FGFR2, GNPAT, HDAC6, NSDHL, PKD1, TRAPPC2
Column: 12863_2018_678_MOESM3_ESM.docx-4-Bovine_gene

Paper: PMC6180608
